Paper: PMC7655944 (part 2 of 3)
Gene lists read by software from the paper's tables and supplementary files (Rummagene). Names were converted to human gene symbols, whatever the organism studied; row order is not kept.

Column: 41467_2020_19414_MOESM5_ESM.xlsx-Table_S4_DEGs_between_AZFa_Del-Unnamed_0
Caption: upregulated in AZFa_Del Sertoli cells, respectively, compared with control adult Sertoli cells (Supplementary Data **3**)  Supplementary Data 3
Genes (2066): AAMDC, AAMP, ABCD3, ABHD1, ABHD4, ABI1, ABRACL, ACADM, ACAP1, ACAT2, ACE, ACO2, ACOT13, ACOT2, ACOT8, ACP1, ACRBP, ACRV1, ACSBG2, ACSF2, ACSL1, ACSM3, ACTB, ACTG1, ACTL7A, ACTL7B, ACTL9, ACTR10, ACTR1A, ACTR1B, ACTRT2, ACTRT3, ACYP2, ADAD1, ADH5, ADI1, ADIG, ADIPOR1, ADPRS, ADSS1, AFF4, AFG1L, AGA, AGAP3, AGBL5, AGFG1, AGPAT3, AGTRAP, AHI1, AHSA1, AIDA, AIFM1, AIMP1, AKAP1, AKAP12, AKAP13, AKAP14, AKAP19, AKAP3, AKAP4, AKAP7, AKIRIN1, AKR1A1, AKT1, ALDH1A1, ALDH7A1, ALDH9A1, ALDOA, ALKBH7, AMH, ANAPC13, ANAPC16, ANKRD12, ANKRD7, ANKRD9, ANXA11, ANXA2, AP1S1, AP1S2, AP2M1, AP2S1, AP3S1, APH1A, APH1B, API5, APIP, APMAP, APOA1, APOBEC3C, APOC1, APOE, APP, AQP5, ARF1, ARF4, ARF5, ARFRP1, ARGLU1, ARHGAP28, ARHGAP35, ARHGDIA, ARID2, ARID4B, ARL16, ARL3, ARL4A, ARL6IP1, ARL6IP5, ARL6IP6, ARLN, ARMC10, ARMC12, ARMCX3, ARPC2, ARPC3, ARPC4, ARPC5, ARRDC3, ASAH1, ASB17, ASH2L, ASMTL, ASRGL1, ATAD1, ATF7IP2, ATG101, ATMIN, ATOX1, ATP1A1, ATP1B1, ATP1B3, ATP5F1A, ATP5F1B, ATP5F1C, ATP5F1D, ATP5F1E, ATP5IF1, ATP5MC1, ATP5MC2, ATP5MC3, ATP5ME, ATP5MF, ATP5MG, ATP5MJ, ATP5MK, ATP5PB, ATP5PD, ATP5PF, ATP5PO, ATP6AP1, ATP6AP2, ATP6V0B, ATP6V0E1, ATP6V0E2, ATP6V1A, ATP6V1E1, ATP6V1G1, ATP6V1H, ATRAID, ATXN10, AURKAIP1, AZIN1, B2M, B3GAT3, B4GALT1, BACC1, BACE1, BAD, BAG1, BAG5, BANF1, BANF2, BAX, BBLN, BCAP31, BCAS2, BCL2L14, BCL7B, BEX1, BEX2, BEX3, BEX4, BEX5, BIRC2, BLOC1S1, BLOC1S2, BLVRA, BOD1L1, BOD1L2, BOLA3, BPIFA3, BRDT, BRI3, BSDC1, BSG, BTF3, BTF3L4, BTG2, BTG3, BUD31, BZW1, C10orf120, C10orf53, C10orf62, C11orf58, C11orf65, C11orf71, C14orf119, C16orf82, C18orf32, C19orf53, C1D, C1QBP, C1QTNF3, C1S, C1orf122, C1orf185, C1orf56, C20orf141, C20orf144, C20orf173, C3orf22, C4orf36, C5orf52, C7, C8orf33, C8orf88, CABS1, CABYR, CALCOCO2, CALHM2, CALM2, CALM3, CALR, CAMK1, CAMLG, CAMTA1, CAPN2, CAPN5, CAPRIN1, CAPZA2, CAPZA3, CARD19, CARHSP1, CASTOR1, CATSPERZ, CBR1, CBY2, CCDC106, CCDC110, CCDC124, CCDC126, CCDC136, CCDC167, CCDC169, CCDC179, CCDC185, CCDC188, CCDC34, CCDC54, CCDC57, CCDC7, CCDC70, CCDC80, CCDC82, CCDC88A, CCDC91, CCIN, CCK, CCL3, CCL3L3, CCL4, CCM2, CCN1, CCNI, CCNY, CCSER2, CCT2, CCT6B, CCT8, CD151, CD164, CD59, CD63, CD74, CD9, CD99, CDC123, CDC34, CDC37, CDC42, CDC42EP1, CDC42EP4, CDC42SE2, CDHR2, CDK16, CDKN1A, CDKN3, CDO1, CDV3, CENPU, CENPV, CEP112, CEP170, CEP295NL, CEP350, CEP41, CEP85L, CERS2, CETN1, CETN2, CFAP184, CFAP210, CFAP276, CFAP36, CFAP53, CFAP90, CFAP91, CFAP97D1, CFD, CFL1, CFL2, CHCHD10, CHCHD2, CHCT1, CHKA, CHLSN, CHMP2A, CHMP4A, CHMP4B, CHMP5, CHMP6, CHODL, CHPF, CHPT1, CHURC1, CIAO2A, CIAO2B, CIBAR1, CIMIP1, CIMIP2A, CIMIP4, CIMIP6, CIRBP, CISD2, CISD3, CITED1, CITED2, CITED4, CKB, CKS1B, CLDN11, CLEC12B, CLGN, CLIC1, CLIC4, CLN5, CLNS1A, CLPB, CLPTM1, CLTA, CLTB, CLU, CLXN, CMAS, CMTM2, CMTM3, CMTM6, CMTM7, CNBP, CNDP2, CNEP1R1, CNIH1, CNN1, CNN3, CNOT9, CNP, CNPY2, COA1, COA3, COA8, COIL, COL1A2, COMMD6, COMT, COPE, COPRS, COPS6, COPS8, COPS9, COPZ1, COQ2, COTL1, COX14, COX16, COX17, COX20, COX4I1, COX5B, COX6A1, COX6B1, COX6C, COX7A2L, COX7B, COX7B2, COX7C, COX8A, COX8C, COXFA4, COXFA4L3, CPNE3, CPPED1, CPQ, CREB1, CREM, CRISP2, CRYAB, CSDC2, CSNK1G2, CSNK2A2, CSRP1, CST3, CSTB, CSTF3, CT83, CTAG2, CTNNA1, CTNNA2, CTNNB1, CTSA, CTSC, CTSD, CTSV, CTTN, CUEDC2, CUL3, CUL9, CUTA, CXADR, CXCL16, CXCL8, CXXC5, CXorf65, CYB5A, CYB5B, CYB5R1, CYB5R3, CYC1, CYCS, CYLC2, CYP11A1, CYSTM1, DAD1, DAP, DAP3, DAPL1, DAXX, DBF4, DBI, DCAF1, DCAF5, DCN, DCTD, DCTN2, DCTN3, DCTN6, DCTPP1, DCUN1D1, DCXR, DDAH1, DDB1, DDI1, DDIT3, DDIT4, DDOST, DDX18, DDX20, DDX25, DDX3Y, DDX4, DECR1, DECR2, DEFB119, DEFB123, DEMA1, DENR, DEPP1, DESI1, DESI2, DGCR6, DGCR6L, DGUOK, DHCR24, DHCR7, DHH, DHRS4L2, DHX15, DIABLO, DIS3, DKK3, DKKL1, DLD, DLK1, DMAC1, DMRT1, DNAJA4, DNAJB2, DNAJB8, DNAJB9, DNAJC18, DNAJC19, DNAJC2, DNAJC21, DNAJC4, DNAJC5B, DNAL1, DNALI1, DNPEP, DORIP1, DPCD, DPEP1, DPH5, DPM1, DPM2, DPM3, DPY30, DPYSL2, DRAM2, DRAP1, DSTN, DUSP1, DVL2, DXO, DYDC1, DYNC1I2, DYNC2I1, DYNLL2, DYNLRB1, DYNLRB2, DYNLT1, DZIP1, EAPP, EBP, EBPL, ECH1, ECHDC3, ECHS1, ECRG4, EDF1, EEF1A1, EEF1D, EEF1G, EEF2, EEF2KMT, EFCAB11, EFHD2, EGR1, EGR2, EHBP1, EHD1, EID1, EIF2A, EIF2AK1, EIF2S2, EIF2S3, EIF3E, EIF3I, EIF3K, EIF3L, EIF3M, EIF4A1, EIF4A2, EIF4E, EIF4EBP1, EIF4G2, EIF4H, EIF5A, EIF5A2, EIF6, ELOC, ELOVL5, EMC10, EMC4, EMC7, EMD, EMP3, ENO1, ENPP5, ENSA, ENY2, EPCAM, EPHX1, EPN1, EPPIN, EQTN, ERG28, ERGIC3, ERH, ERICH2, ERICH3, ERLN, ERP29, ERP44, ESD, ESPN, ESS2, ETFA, EZR, F8A1, FAAP20, FABP3, FABP6, FADS2, FAH, FAIM, FAM120B, FAM187B, FAM209A, FAM209B, FAM220A, FAM229A, FAM229B, FAM236A, FAM32A, FAM76B, FAM81B, FAM8A1, FANCD2OS, FANK1, FATE1, FAU, FBXL5, FBXO21, FBXO24, FBXO25, FBXW5, FDFT1, FDPS, FDX2, FDXR, FEM1B, FGFBP2, FHL1, FHL5, FKBP1A, FKBP2, FKBP3, FLYWCH2, FN3KRP, FNBP1, FNDC11, FNDC8, FNTA, FNTB, FOS, FRAT1, FRG1, FRMD6, FSCN1, FSCN3, FTH1, FTMT, FUCA2, FUZ, FXN, FXR1, FXYD6, FYTTD1, G0S2, G2E3, G6PC3, G6PD, GABARAP, GABARAPL2, GADD45B, GADD45G, GADD45GIP1, GALNT18, GALNTL5, GAMT, GAPDH, GAPDHS, GARIN1A, GARIN1B, GARIN3, GARIN4, GARIN5A, GAS6, GATM, GCHFR, GDI1, GDI2, GET1, GET3, GFM1, GGCT, GID4, GK2, GKAP1, GLIPR1L2, GLO1, GLRX2, GLRX5, GLUD1, GLUD2, GLUL, GMPR, GNAI1, GNAI3, GNB2, GNG10, GNPTG, GOLGA4, GOLGA5, GOLGA7, GOLM1, GOLPH3, GOT2, GPAA1, GPC1, GPI, GPX1, GPX3, GPX4, GRHPR, GRK4, GRN, GRSF1, GSG1, GSKIP, GSN, GSR, GSTA1, GSTA2, GSTA3, GSTA4, GSTM3, GSTM4, GSTP1, GTF2A2, GTF2E2, GTF2H5, GTSF1, GTSF1L, GUK1, H1-0, H1-2, H1-7, H2AC1, H2AC6, H2AJ, H2AP, H4C3, HABP4, HACD1, HACL2, HADHA, HADHB, HBB, HCFC1R1, HDAC1, HDAC11, HDHD2, HEBP1, HEMGN, HERPUD2, HES1, HEXA, HEXB, HEXIM1, HIBADH, HIGD1A, HIGD2A, HIKESHI, HINT1, HINT2, HIP1, HIPK1, HK1, HLA-A, HLA-B, HLA-C, HLA-DRA, HLA-DRB1, HM13, HMG20B, HMGB1, HMGB4, HMGCS1, HMGCS2, HMGN1, HMGN2, HMGN3, HMGN5, HMOX2, HNRNPA0, HNRNPA1, HNRNPA3, HNRNPC, HNRNPDL, HNRNPH1, HNRNPH2, HNRNPK, HOOK1, HOPX, HPCAL1, HPF1, HPRT1, HPS1, HPS3, HSBP1, HSD17B11, HSD17B12, HSD17B3, HSP90AA1, HSPA1B, HSPA4L, HSPA8, HSPA9, HSPB1, HSPB8, HSPD1, HSPE1, HTATSF1, HYAL2, ICA1, IDH1, IDI1, IER2, IER3IP1, IFI27, IFI27L1, IFI27L2, IFI6, IFITM2, IFITM3, IFNGR2, IFT172, IFT22, IFT25, IFT57, IGFBP7, IGSF1, IGSF8, IKBKG, IL1A, IL32, ILK, IMPDH2, ING4, INHA, INPP1, INSIG1, INTS6, IP6K2, IPO5, IQCE, IQCF1, IQCF2, IQCF3, IQCF5, IQCF6, IQGAP2, IRF2, IRF2BPL, IRGC, ISG15, ISG20L2, ISOC1, ISOC2, ISYNA1, ITFG1, ITM2B, ITM2C, ITPA, IZUMO2, IZUMO4, JAKMIP1, JAM2, JOSD2, JPT1, JTB, JUN, JUNB, KCTD13, KDELR1, KDM5B, KGD4, KHDRBS3, KIF2B, KIF2C, KIF5C, KIF9, KLHDC9, KMT2C, KNOP1, KNSTRN, KPNA2, KRABD1, KRTCAP2, KXD1, KYAT3, LAMP2, LAMTOR1, LAMTOR2, LAMTOR4, LAMTOR5, LAPTM4A, LAPTM4B, LARP1B, LCA5L, LDHA, LDHB, LDHC, LELP1, LEMD1, LEPROT, LGALS1, LGALS3, LGALS3BP, LIAT1, LKAAEAR1, LLPH, LMAN2, LMCD1, LMNA, LPIN1, LPP, LRATD1, LRPAP1, LRRC27, LRRC47, LRRC71, LRRD1, LRRFIP2, LRTOMT, LRWD1, LSM1, LSM14B, LSM2, LSM3, LSM5, LSM7, LSM8, LUC7L2, LURAP1, LY6E, LYAR, LYL1, LYLDT1, LYPD4, LYPLA1, LYRM1, LYZL1, LYZL2, LZIC, MACF1, MAD1L1, MAEL, MAGEB1, MAGEB4, MAGED1, MAGED2, MAGOH, MAGOHB, MANBAL, MANF, MAP2K2, MAP3K13, MAP7, MAPK1IP1L, MAPRE1, MAPRE3, MARCKSL1, MBNL3, MBOAT7, MCTS1, MDH1, MDH2, ME2, MED10, MESD, METAP1, METTL5, METTL9, MEX3C, MEX3D, MFAP3L, MFF, MFGE8, MGAT2, MGP, MGST2, MGST3, MICA, MICOS10, MID1IP1, MIEN1, MIF, MISFA, MKRN2, MLF1, MLF2, MMADHC, MMP15, MMP23B, MNDA, MNS1, MOAP1, MOCS2, MORF4L1, MORF4L2, MORN2, MORN3, MORN4, MORN5, MPC2, MPG, MPHOSPH6, MRAP, MRFAP1, MRGBP, MRO, MRPL12, MRPL13, MRPL16, MRPL20, MRPL22, MRPL23, MRPL24, MRPL27, MRPL32, MRPL33, MRPL37, MRPL38, MRPL4, MRPL44, MRPL49, MRPL50, MRPL52, MRPL53, MRPL57, MRPS10, MRPS12, MRPS14, MRPS15, MRPS18A, MRPS18C, MRPS26, MRPS28, MRPS33, MRPS34, MRPS35, MRPS6, MS4A5, MS4A6E, MSI2, MSMO1, MSTO1, MSX2, MT-ATP6, MT-ATP8, MT-CO1, MT-CO2, MT-CO3, MT-CYB, MT-ND1, MT-ND2, MT-ND3, MT-ND4, MT-ND4L, MT-ND5, MT-ND6, MT1E, MT1X, MT2A, MTCH1, MTHFS, MTLN, MTX1, MVK, MVP, MXRA7, MYDGF, MYG1, MYH9, MYL12A, MYL12B, MYL5, MYL6, MYL6B, MYL9, MYLK, MYO9A, MZT2B, NAA10, NAALAD2, NACA2, NANS, NAP1L1, NAP1L3, NAPA, NARS1, NAXE, NBDY, NBPF14, NCBP2AS2, NCOA7, NDFIP1, NDRG3, NDRG4, NDUFA1, NDUFA11, NDUFA13, NDUFA2, NDUFA5, NDUFA6, NDUFA7, NDUFAB1, NDUFAF3, NDUFAF8, NDUFB1, NDUFB11, NDUFB2, NDUFB3, NDUFB5, NDUFB6, NDUFB7, NDUFB8, NDUFB9, NDUFS2, NDUFS3, NDUFS4, NDUFS5, NDUFS8, NDUFV1, NDUFV2, NECAP2, NECTIN2, NEDD8, NEU1, NF1, NFE2L2, NFKBIA, NFKBIB, NGLY1, NGRN, NHP2, NICOL1, NINJ1, NIPSNAP2, NIPSNAP3A, NIT2, NKIRAS2, NKX2-8, NLK, NME1, NME4, NME5, NMT2, NOL10, NONO, NOP10, NOP16, NPC2, NPM1, NPTN, NPTX2, NR4A1, NRDC, NRIP3, NSG1, NTPCR, NUBP2, NUCB1, NUDC, NUDT10, NUDT11, NUDT16L1, NUDT2, NUDT5, NUP214, NUP58, NUPR1, NUPR2, NUTF2, NXF3, NXT2, OAT, OAZ1, OAZ2, OAZ3, OBSL1, OCIAD1, OCIAD2, ODF1, ODF2, ORMDL1, OSBPL10, OSER1, OSR2, OST4, OSTC, OSTF1, OTUB1, OTUB2, P4HB, PABIR2, PABPC1, PACRG, PAFAH1B1, PAPSS1, PAQR3, PAQR7, PARD6A, PARK7, PCBD1, PCBP2, PCM1, PCNP, PCP2, PCYT2, PDCD10, PDCL2, PDCL3, PDE1A, PDHA1, PDHA2, PDHB, PDHX, PDIA3, PDIA5, PDIA6, PDLIM4, PDRG1, PDXK, PEA15, PEBP1, PEBP4, PEF1, PEG3, PEMT, PERP, PES1, PET100, PEX2, PEX39, PFDN1, PFDN4, PFDN6, PFKL, PFKP, PFN1, PFN2, PFN3, PFN4, PGAM1, PGAM2, PGBDF, PGD, PGK1, PGK2, PGP, PGRMC1, PHB1, PHF24, PHF7, PHGDH, PHKG2, PHLDA1, PHOSPHO1, PHYHIP, PIAS2, PIERCE1, PIGP, PIGT, PIH1D2, PIN1, PINK1, PKM, PLAAT1, PLAAT3, PLAAT5, PLAT, PLCD1, PLCD3, PLCZ1, PLD3, PLEKHA5, PLEKHB1, PLEKHJ1, PLEKHO1, PLGRKT, PLIN2, PLIN3, PLP1, PLP2, PLSCR4, PMF1, PMPCB, PMS1, PNKD, PNRC1, PNRC2, POLD4, POLDIP2, POLE3, POLE4, POLR2E, POLR2F, POLR2G, POLR2J, POLR2K, POLR2L, POLR3C, PON1, PON2, POP5, POP7, PPA1, PPCS, PPDPF, PPIA, PPIB, PPIE, PPIF, PPIL3, PPM1G, PPP1CA, PPP1R14A, PPP1R15A, PPP1R16A, PPP1R36, PPP1R7, PPP1R8, PPP2CA, PPP2R1A, PPP2R3C, PPP3CA, PPP3R2, PPP4C, PRAF2, PRAME, PRCC, PRDX1, PRDX2, PRDX3, PRDX4, PRDX5, PRDX6, PRELID1, PREP, PRH1, PRKAR1A, PRKAR2A, PRKCSH, PRM1, PRM2, PRM3, PRMT1, PRMT2, PRND, PRNP, PROCA1, PRPF31, PRPH, PRPS2, PRR13, PRRC2C, PRRX1, PRSS23, PRSS37, PRSS54, PRSS58, PRXL2A, PSAP, PSAT1, PSD3, PSMA1, PSMA2, PSMA3, PSMA5, PSMA7, PSMB1, PSMB2, PSMB3, PSMB5, PSMC5, PSMC6, PSMD13, PSMD9, PSME1, PSME2, PSMF1, PSMG1, PSMG3, PSORS1C1, PTGDS, PTGES, PTMA, PTN, PTP4A1, PTS, PTTG1, PUF60, PYCR2, PYM1, PYURF, QSOX1, RAB11A, RAB11B, RAB11FIP4, RAB18, RAB1A, RAB21, RAB32, RAB4B, RAB5C, RAB7A, RABAC1, RABGGTB, RABIF, RAC1, RAC3, RACK1, RAD23A, RALB, RALY, RAMAC, RAN, RANBP1, RANBP9, RANGAP1, RANGRF, RAP1A, RAP1B, RARRES2, RASSF8, RBBP4, RBBP7, RBCK1, RBIS, RBL2, RBM3, RBM42, RBM8A, RBP1, RBX1, RCN1, RDX, REEP1, REEP6, REG3G, RETREG1, RETREG2, REX1BD, RGS2, RGS22, RGS5, RHEB, RHOA, RHOB, RHOC, RHOG, RIBC1, RIOK3, RNASE1, RND2, RNF114, RNF13, RNF138, RNF139, RNF141, RNF151, RNF168, RNF181, RNF187, RNF19A, RNF32, RNF38, RNPEP, RNPS1, ROCK1, ROMO1, ROPN1, ROPN1B, ROPN1L, RPA3, RPGRIP1, RPL10, RPL10A, RPL10L, RPL11, RPL12, RPL13A, RPL14, RPL15, RPL17, RPL18, RPL18A, RPL19, RPL21, RPL22, RPL22L1, RPL23, RPL23A, RPL24, RPL26, RPL27, RPL27A, RPL28, RPL29, RPL3, RPL31, RPL32, RPL34, RPL35, RPL35A, RPL36, RPL36A, RPL36AL, RPL37, RPL37A, RPL38, RPL39, RPL39L, RPL4, RPL41, RPL5, RPL6, RPL7, RPL8, RPL9, RPLP0, RPLP1, RPLP2, RPN1, RPN2, RPP38, RPS10, RPS11, RPS12, RPS13, RPS14, RPS15, RPS15A, RPS16, RPS17, RPS18, RPS19, RPS19BP1, RPS20, RPS21, RPS25, RPS26, RPS27, RPS27A, RPS27L, RPS28, RPS29, RPS3, RPS3A, RPS4X, RPS4Y1, RPS5, RPS7, RPS8, RPS9, RPSA, RRAGA, RSBN1L, RSL1D1, RTL8A, RTL8B, RTL8C, RTRAF, RWDD4, S100A10, S100A11, S100A13, S100A16, SAMD4A, SAMM50, SAP30BP, SAR1A, SARNP, SAT1, SAT2, SBDS, SC5D, SCAND1, SCAP, SCD5, SCP2, SCP2D1, SCRG1, SDC4, SDCBP, SDF4, SDHA, SDHAF2, SDHB, SDHC, SDHD, SDSL, SEC11A, SEC13, SEC22B, SEC23A, SEC61B, SEC61G, SEC62, SELENOH, SELENOP, SELENOS, SELENOT, SERF2, SERINC5, SERP2, SERPINA5, SERPINE2, SERPINF1, SERPINH1, SESN1, SESN3, SETD9, SF3A2, SF3B2, SF3B5, SF3B6, SFT2D1, SGCE, SGK1, SH3BGRL, SH3GL3, SH3RF2, SHCBP1L, SHISA4, SHISA5, SHOC2, SHTN1, SKA2, SKIC8, SKP1, SLAIN2, SLBP, SLC25A3, SLC25A37, SLC25A39, SLC25A4, SLC25A5, SLC25A6, SLC30A3, SLC30A5, SLC35H1, SLC37A1, SLC39A13, SLC39A7, SLC3A2, SLC41A3, SLC44A2, SLC50A1, SLC52A3, SLC66A2, SLC75A1, SLC7A5, SLIRP, SMARCA1, SMARCB1, SMARCE1, SMCP, SMIM1, SMIM10, SMIM10L1, SMIM15, SMIM19, SMIM26, SMIM29, SMIM30, SMIM47, SMKR1, SMS, SMYD2, SNAPC2, SNAPIN, SNCG, SNRNP27, SNRPB, SNRPB2, SNRPD1, SNRPD2, SNRPE, SNRPF, SNRPG, SNRPN, SNX17, SNX6, SNX7, SOCS3, SOCS7, SOD1, SOD3, SORD, SPA17, SPACA1, SPACA3, SPACA4, SPACA7, SPACA9, SPACDR, SPAG7, SPAG9, SPANXB1, SPARC, SPATA12, SPATA17, SPATA18, SPATA19, SPATA22, SPATA24, SPATA3, SPATA33, SPATA4, SPATA46, SPATA6, SPATA7, SPATA9, SPATS1, SPCS2, SPEM1, SPEM2, SPG21, SPINK2, SPMIP3, SPMIP4, SPMIP5, SPMIP6, SPMIP9, SPOCK1, SPOCK2, SPTSSA, SPZ1, SQSTM1, SRA1, SRI, SRP14, SRP9, SRPK1, SRPK2, SRSF2, SRSF3, SSB, SSBP1, SSR2, SSR3, SSR4, SSX2IP, ST3GAL4, ST6GALNAC2, STAR, STARD10, STARD3, STAU1, STK35, STMN1, STMND1, STMP1, STOML2, STPG3, STRADB, STRAP, STX12, SUB1, SUCLG1, SUMO1, SUMO2, SUN1, SUPT4H1, SURF2, SUSD3, SWI5, SYCE3, SYCN, SYF2, SYNGR2, SYPL1, TAF10, TAF11, TAF7, TAGLN2, TANK, TAX1BP1, TAX1BP3, TBC1D21, TBCA, TBCB, TBL2, TCEAL1, TCEAL2, TCEAL3, TCEAL4, TCEAL5, TCEAL7, TCEAL8, TCEAL9, TCF4, TCP10L, TCP11, TEKT2, TEKT5, TEKTIP1, TENT5C, TERF2IP, TES, TEX26, TEX29, TEX30, TEX35, TEX36, TEX38, TEX44, TEX46, TFAM, TFB2M, TFDP2, TFF3, TFG, TGIF1, THAP5, THEMIS2, TIMD4, TIMM10, TIMM13, TIMM17A, TIMM17B, TIMM23, TIMM8B, TIMP1, TIMP2, TIPE1, TKT, TLE4, TLE5, TM2D3, TM4SF1, TMA7, TMCO1, TMCO2, TMCO5A, TMED10, TMED2, TMED3, TMED4, TMED9, TMEM106C, TMEM11, TMEM123, TMEM126B, TMEM134, TMEM147, TMEM14A, TMEM14B, TMEM14C, TMEM167A, TMEM179B, TMEM191B, TMEM191C, TMEM208, TMEM210, TMEM219, TMEM225B, TMEM230, TMEM242, TMEM247, TMEM258, TMEM270, TMEM31, TMEM50A, TMEM52, TMEM53, TMEM59, TMEM70, TMEM97, TMEM9B, TMF1, TMSB10, TMSB4X, TNFRSF12A, TNFRSF1A, TNP1, TNP2, TOM1L1, TOMM22, TOMM34, TOMM5, TOMM7, TP53TG5, TPD52L2, TPD52L3, TPGS1, TPGS2, TPI1, TPM3, TPM4, TPMT, TPP2, TPPP2, TPR, TRABD2A, TRAF4, TRAPPC1, TRAPPC4, TRIM13, TRIM16, TRIM36, TRIM55, TRIM69, TRIP12, TRIP6, TRIR, TRMT112, TRPC5OS, TSACC, TSC22D4, TSEN34, TSGA10, TSKS, TSLIG1, TSPAN16, TSPAN17, TSPO, TSPYL1, TSSK1B, TSSK2, TSSK3, TSSK6, TTC1, TTC29, TTC3, TTC39A, TTC8, TTLL12, TTYH1, TUBA1A, TUBA1B, TUBA1C, TUBA3C, TUBA3D, TUBA4A, TUBB, TUBG1, TUSC3, TWF1, TXN, TXN2, TXNDC12, TXNL4A, TXNL4B, U2AF2, UBA3, UBB, UBE2A, UBE2E2, UBE2E3, UBE2F, UBE2J1, UBE2L3, UBE2N, UBE2S, UBL4B, UBL5, UBL7, UBQLN3, UBTD1, UBTD2, UBXN4, UNC119, UQCC3, UQCC5, UQCR10, UQCR11, UQCRB, UQCRC2, UQCRFS1, UQCRH, UQCRQ, URM1, UROD, UROS, USB1, USP11, USP2, USP25, USP39, USP46, USP7, UTP11, UTRN, UXT, VAMP2, VAMP3, VAMP7, VAPA, VASP, VCF1, VDAC1, VIM, VKORC1, VMA22, VMP1, VPS25, VPS29, VPS53, VRK3, VSIR, VTN, VWA3B, WASHC3, WDR13, WDR18, WDR83OS, WFDC6, WIPF3, XPNPEP1, XTBD1, XYLT2, YBX1, YBX2, YBX3, YIF1B, YIPF3, YPEL1, YWHAE, YWHAQ, YWHAZ, ZBBX, ZBED1, ZBED11, ZBTB20, ZC3H11D, ZC3H14, ZCCHC17, ZDHHC3, ZDHHC4, ZFAND3, ZFAND4, ZFAND5, ZFAND6, ZFP36, ZFP36L2, ZFP91, ZMAT2, ZMYND10, ZNF106, ZNF428, ZNF451, ZNF580, ZNF593, ZNF677, ZNF91, ZNHIT1, ZNHIT2, ZNRF4, ZPBP, ZPBP2, ZYX

Column: 41467_2020_19414_MOESM8_ESM.xlsx-gene_list-human_transcription_factors
Caption: blocked with 5% normal donkey serum and incubated with appropriate primary antibodies (Supplementary Data **6**)  Supplementary Data 6
Genes (1634): ADNP, ADNP2, AEBP2, AFF1, AFF2, AFF3, AFF4, AHCTF1, AHR, AHRR, AIRE, AKNA, ALX1, ALX3, ALX4, ANHX, ANKRD30A, AR, ARGFX, ARID1A, ARID1B, ARID2, ARID3A, ARID3B, ARID3C, ARID4A, ARID4B, ARID5A, ARID5B, ARNT, ARNT2, ARX, ASCL1, ASCL2, ASCL3, ASCL4, ASCL5, ATF1, ATF2, ATF3, ATF4, ATF5, ATF6, ATF6B, ATF7, ATMIN, ATOH1, ATOH7, ATOH8, BACH1, BACH2, BARHL1, BARHL2, BARX1, BARX2, BATF, BATF2, BATF3, BAZ2A, BAZ2B, BBX, BCL11A, BCL11B, BCL6, BCL6B, BCLAF1, BHLHA15, BHLHA9, BHLHE22, BHLHE23, BHLHE40, BHLHE41, BLZF1, BMAL1, BMAL2, BNC1, BNC2, BORCS8-MEF2B, BSX, CAMTA1, CAMTA2, CAPN15, CARF, CARHSP1, CASZ1, CBFB, CC2D1A, CCDC169-SOHLH2, CCDC88A, CDC5L, CDIP1, CDX1, CDX2, CDX4, CEBPA, CEBPB, CEBPD, CEBPE, CEBPG, CEBPZ, CENPA, CENPS, CENPT, CENPX, CIC, CIZ1, CLOCK, CNBP, CPEB1, CPHXL, CREB1, CREB3, CREB3L1, CREB3L2, CREB3L3, CREB3L4, CREB5, CREBL2, CREBRF, CREBZF, CREM, CRX, CSDC2, CSDE1, CSRNP1, CSRNP2, CSRNP3, CTCF, CTCFL, CUX1, CUX2, DACH1, DACH2, DBP, DBX1, DBX2, DDIT3, DEAF1, DLX1, DLX2, DLX3, DLX4, DLX5, DLX6, DMBX1, DMRT1, DMRT2, DMRT3, DMRTA1, DMRTA2, DMRTB1, DMRTC1, DMRTC1B, DMRTC2, DMTF1, DNAJC1, DNAJC2, DPRX, DRGX, DUX4, DUXA, DUXB, E2F1, E2F2, E2F3, E2F4, E2F5, E2F6, E2F7, E2F8, E4F1, EBF1, EBF2, EBF3, EBF4, EGR1, EGR2, EGR3, EGR4, EHF, ELF1, ELF2, ELF3, ELF4, ELF5, ELK1, ELK3, ELK4, EMX1, EMX2, EN1, EN2, EOMES, EPAS1, ERF, ERG, ESR1, ESR2, ESRRA, ESRRB, ESRRG, ESX1, ETS1, ETS2, ETV1, ETV2, ETV3, ETV3L, ETV4, ETV5, ETV6, ETV7, EVX1, EVX2, FAM170A, FERD3L, FEV, FEZF1, FEZF2, FIGLA, FIZ1, FLI1, FOS, FOSB, FOSL1, FOSL2, FOXA1, FOXA2, FOXA3, FOXB1, FOXB2, FOXC1, FOXC2, FOXD1, FOXD2, FOXD3, FOXD4, FOXD4L1, FOXD4L3, FOXD4L4, FOXD4L5, FOXD4L6, FOXE1, FOXE3, FOXF1, FOXF2, FOXG1, FOXH1, FOXI1, FOXI2, FOXI3, FOXJ1, FOXJ2, FOXJ3, FOXK1, FOXK2, FOXL1, FOXL2, FOXM1, FOXN1, FOXN2, FOXN3, FOXN4, FOXO1, FOXO3, FOXO4, FOXO6, FOXP1, FOXP2, FOXP3, FOXP4, FOXQ1, FOXR1, FOXR2, FOXS1, GABPA, GABPB1, GABPB2, GATA1, GATA2, GATA3, GATA4, GATA5, GATA6, GATAD1, GATAD2A, GATAD2B, GBX1, GBX2, GCFC2, GCM1, GCM2, GFI1, GFI1B, GLI1, GLI2, GLI3, GLI4, GLIS1, GLIS2, GLIS3, GLMP, GMEB1, GMEB2, GON4L, GPBP1, GPBP1L1, GRHL1, GRHL2, GRHL3, GSC, GSC2, GSX1, GSX2, GTF2I, GTF2IRD1, GTF2IRD2, GTF2IRD2B, GTF3A, GZF1, HAND1, HAND2, HBP1, HDX, HELT, HES1, HES2, HES3, HES4, HES5, HES6, HES7, HESX1, HEY1, HEY2, HEYL, HHEX, HIC1, HIC2, HIF1A, HIF3A, HINFP, HIVEP1, HIVEP2, HIVEP3, HLF, HLX, HMBOX1, HMG20A, HMG20B, HMGA1, HMGA2, HMGB1, HMGB2, HMGB3, HMGB4, HMGXB3, HMGXB4, HMX1, HMX2, HMX3, HNF1A, HNF1B, HNF4A, HNF4G, HOMEZ, HOPX, HOXA1, HOXA10, HOXA11, HOXA13, HOXA2, HOXA3, HOXA4, HOXA5, HOXA6, HOXA7, HOXA9, HOXB1, HOXB13, HOXB2, HOXB3, HOXB4, HOXB5, HOXB6, HOXB7, HOXB8, HOXB9, HOXC10, HOXC11, HOXC12, HOXC13, HOXC4, HOXC5, HOXC6, HOXC8, HOXC9, HOXD1, HOXD10, HOXD11, HOXD12, HOXD13, HOXD3, HOXD4, HOXD8, HOXD9, HSF1, HSF2, HSF4, HSF5, HSFX1, HSFX2, HSFX3, HSFX4, HSFY1, HSFY2, ID1, ID2, ID3, ID4, IKZF1, IKZF2, IKZF3, IKZF4, IKZF5, INSM1, INSM2, IRF1, IRF2, IRF3, IRF4, IRF5, IRF6, IRF7, IRF8, IRF9, IRX1, IRX2, IRX3, IRX4, IRX5, IRX6, ISL1, ISL2, ISX, JARID2, JAZF1, JDP2, JUN, JUNB, JUND, KHSRP, KIAA1549, KLF1, KLF10, KLF11, KLF12, KLF13, KLF14, KLF15, KLF16, KLF17, KLF18, KLF2, KLF3, KLF4, KLF5, KLF6, KLF7, KLF8, KLF9, KMT2C, KRABD5, L3MBTL1, L3MBTL3, L3MBTL4, LBX1, LBX2, LCOR, LCORL, LEF1, LEUTX, LHX1, LHX2, LHX3, LHX4, LHX5, LHX6, LHX8, LHX9, LIN28A, LIN28B, LITAF, LMX1A, LMX1B, LRRFIP1, LRRFIP2, LTF, LYAR, LYL1, MAEL, MAF, MAF1, MAFA, MAFB, MAFF, MAFG, MAFK, MAX, MAZ, MBD1, MBD2, MBD3, MBD4, MECOM, MECP2, MEF2A, MEF2B, MEF2C, MEF2D, MEIOSIN, MEIS1, MEIS2, MEIS3, MEOX1, MEOX2, MESP1, MESP2, MGA, MIDEAS, MIER1, MIER3, MIS18BP1, MITF, MIXL1, MKX, MLLT10, MLX, MLXIP, MLXIPL, MNT, MNX1, MSC, MSGN1, MSX1, MSX2, MTA1, MTA2, MTA3, MTF1, MXD1, MXD3, MXD4, MXI1, MYB, MYBL1, MYBL2, MYC, MYCL, MYCN, MYEF2, MYF5, MYF6, MYNN, MYOD1, MYOG, MYRF, MYRFL, MYSM1, MYT1, MYT1L, MZF1, NANOG, NANOGNB, NANOGP8, NCOA1, NCOR1, NCOR2, NEUROD1, NEUROD2, NEUROD4, NEUROD6, NEUROG1, NEUROG2, NEUROG3, NFAT5, NFATC1, NFATC2, NFATC3, NFATC4, NFE2, NFE2L1, NFE2L2, NFE2L3, NFIA, NFIB, NFIC, NFIL3, NFIX, NFKB1, NFKB2, NFRKB, NFX1, NFXL1, NFYA, NFYB, NFYC, NHLH1, NHLH2, NKRF, NKX1-1, NKX1-2, NKX2-1, NKX2-2, NKX2-3, NKX2-4, NKX2-5, NKX2-6, NKX2-8, NKX3-1, NKX3-2, NKX6-1, NKX6-2, NKX6-3, NME2, NOBOX, NOTO, NPAS1, NPAS2, NPAS3, NPAS4, NR0B1, NR0B2, NR1D1, NR1D2, NR1H2, NR1H3, NR1H4, NR1I2, NR1I3, NR2C1, NR2C2, NR2E1, NR2E3, NR2F1, NR2F2, NR2F6, NR3C1, NR3C2, NR4A1, NR4A2, NR4A3, NR5A1, NR5A2, NR6A1, NRF1, NRL, NSD2, OLIG1, OLIG2, OLIG3, ONECUT1, ONECUT2, ONECUT3, OSR1, OSR2, OTP, OTX1, OTX2, OVOL1, OVOL2, OVOL3, PARP12, PATZ1, PAX1, PAX2, PAX3, PAX4, PAX5, PAX6, PAX7, PAX8, PAX9, PAXBP1, PBRM1, PBX1, PBX2, PBX3, PBX4, PDX1, PEG3, PGR, PHB1, PHOX2A, PHOX2B, PHTF1, PIAS1, PIAS2, PIAS3, PIAS4, PITX1, PITX2, PITX3, PKNOX1, PKNOX2, PLAG1, PLAGL1, PLAGL2, PLEK, PLSCR1, PMS1, POU1F1, POU2F1, POU2F2, POU2F3, POU3F1, POU3F2, POU3F3, POU3F4, POU4F1, POU4F2, POU4F3, POU5F1, POU5F1B, POU5F2, POU6F1, POU6F2, PPARA, PPARD, PPARG, PRDM1, PRDM10, PRDM11, PRDM12, PRDM13, PRDM14, PRDM15, PRDM16, PRDM2, PRDM4, PRDM5, PRDM6, PRDM8, PRDM9, PREB, PROP1, PROX1, PROX2, PRRX1, PRRX2, PTF1A, PURA, PURB, PURG, RAG1, RARA, RARB, RARG, RAX, RAX2, RBAK, RBCK1, RBPJ, RBPJL, RCOR1, RCOR2, RCOR3, REL, RELA, RELB, REPIN1, RERE, REST, RFX1, RFX2, RFX3, RFX4, RFX5, RFX6, RFX7, RFX8, RFXANK, RHOXF1, RHOXF2, RHOXF2B, RLF, RORA, RORB, RORC, RREB1, RUNX1, RUNX2, RUNX3, RXRA, RXRB, RXRG, SALL1, SALL2, SALL3, SALL4, SAMD11, SATB1, SATB2, SCRT1, SCRT2, SCX, SEBOX, SETBP1, SETDB1, SETDB2, SFPQ, SHOX, SHOX2, SIM1, SIM2, SIX1, SIX2, SIX3, SIX4, SIX5, SIX6, SLC2A4RG, SMAD1, SMAD2, SMAD3, SMAD4, SMAD5, SMAD6, SMAD7, SMAD9, SMARCA1, SMARCAL1, SMARCC1, SMARCC2, SMARCE1, SNAI1, SNAI2, SNAI3, SNAPC4, SOHLH1, SOHLH2, SON, SOX1, SOX10, SOX11, SOX12, SOX13, SOX14, SOX15, SOX17, SOX18, SOX2, SOX21, SOX3, SOX30, SOX4, SOX5, SOX6, SOX7, SOX8, SOX9, SP1, SP100, SP110, SP140, SP140L, SP2, SP3, SP4, SP5, SP6, SP7, SP8, SP9, SPDEF, SPI1, SPIB, SPIC, SPZ1, SREBF1, SREBF2, SRF, SRY, SSRP1, ST18, STAT1, STAT2, STAT3, STAT4, STAT5A, STAT5B, STAT6, SUB1, TADA2A, TADA2B, TAL1, TAL2, TAX1BP1, TBR1, TBX1, TBX10, TBX15, TBX18, TBX19, TBX2, TBX20, TBX21, TBX22, TBX3, TBX4, TBX5, TBX6, TBXT, TCF12, TCF15, TCF19, TCF21, TCF23, TCF24, TCF25, TCF3, TCF4, TCF7, TCF7L1, TCF7L2, TCFL5, TEAD1, TEAD2, TEAD3, TEAD4, TEF, TERB1, TERF1, TERF2, TET2, TFAM, TFAP2A, TFAP2B, TFAP2C, TFAP2D, TFAP2E, TFAP4, TFB1M, TFCP2, TFCP2L1, TFDP1, TFDP2, TFDP3, TFE3, TFEB, TFEC, TGIF1, TGIF2, TGIF2LX, TGIF2LY, THAP1, THAP10, THAP11, THAP12, THAP2, THAP3, THAP4, THAP5, THAP6, THAP7, THAP8, THAP9, THRA, THRB, THYN1, TLX1, TLX2, TLX3, TMF1, TOX, TOX2, TOX3, TOX4, TP53, TP63, TP73, TPRX1, TRERF1, TRPS1, TSC22D1, TSC22D2, TSC22D3, TSC22D4, TSHZ1, TSHZ2, TSHZ3, TTF1, TUB, TULP1, TULP2, TULP3, TULP4, TWIST1, TWIST2, UBP1, UBTF, UBTFL1, UNCX, USF1, USF2, USF3, VAX1, VAX2, VDR, VENTX, VEZF1, VSX1, VSX2, WDHD1, WIZ, WT1, XBP1, XPA, YBX1, YBX2, YBX3, YEATS4, YY1, YY2, ZBED1, ZBED2, ZBED3, ZBED4, ZBED5, ZBED6, ZBTB1, ZBTB10, ZBTB11, ZBTB12, ZBTB14, ZBTB16, ZBTB17, ZBTB18, ZBTB2, ZBTB20, ZBTB21, ZBTB22, ZBTB24, ZBTB25, ZBTB26, ZBTB3, ZBTB32, ZBTB33, ZBTB34, ZBTB35, ZBTB37, ZBTB38, ZBTB39, ZBTB4, ZBTB40, ZBTB41, ZBTB42, ZBTB43, ZBTB44, ZBTB45, ZBTB46, ZBTB47, ZBTB48, ZBTB49, ZBTB5, ZBTB6, ZBTB7A, ZBTB7B, ZBTB7C, ZBTB8A, ZBTB8B, ZEB1, ZEB2, ZFAT, ZFHX2, ZFHX3, ZFHX4, ZFP1, ZFP14, ZFP2, ZFP28, ZFP3, ZFP30, ZFP36L1, ZFP36L2, ZFP37, ZFP41, ZFP42, ZFP57, ZFP62, ZFP64, ZFP69, ZFP69B, ZFP82, ZFP90, ZFP91, ZFP92, ZFPM1, ZFPM2, ZFTA, ZFX, ZFY, ZGLP1, ZGPAT, ZHX1, ZHX2, ZHX3, ZIC1, ZIC2, ZIC3, ZIC4, ZIC5, ZIK1, ZIM2, ZIM3, ZKSCAN1, ZKSCAN2, ZKSCAN3, ZKSCAN4, ZKSCAN5, ZKSCAN7, ZKSCAN8, ZMIZ1, ZMIZ2, ZNF10, ZNF100, ZNF101, ZNF107, ZNF112, ZNF114, ZNF117, ZNF12, ZNF121, ZNF124, ZNF132, ZNF133, ZNF134, ZNF135, ZNF136, ZNF138, ZNF14, ZNF140, ZNF141, ZNF142, ZNF143, ZNF146, ZNF148, ZNF154, ZNF155, ZNF157, ZNF16, ZNF160, ZNF165, ZNF169, ZNF17, ZNF174, ZNF175, ZNF177, ZNF18, ZNF180, ZNF181, ZNF182, ZNF184, ZNF189, ZNF19, ZNF195, ZNF197, ZNF2, ZNF20, ZNF200, ZNF202, ZNF205, ZNF207, ZNF208, ZNF211, ZNF212, ZNF213, ZNF214, ZNF215, ZNF217, ZNF219, ZNF22, ZNF221, ZNF222, ZNF223, ZNF224, ZNF225, ZNF226, ZNF227, ZNF229, ZNF23, ZNF230, ZNF232, ZNF233, ZNF234, ZNF235, ZNF236, ZNF239, ZNF24, ZNF248, ZNF25, ZNF250, ZNF251, ZNF253, ZNF254, ZNF256, ZNF257, ZNF26, ZNF260, ZNF263, ZNF264, ZNF266, ZNF267, ZNF268, ZNF273, ZNF274, ZNF275, ZNF276, ZNF277, ZNF28, ZNF280A, ZNF280B, ZNF280C, ZNF280D, ZNF281, ZNF282, ZNF283, ZNF284, ZNF285, ZNF286A, ZNF287, ZNF292, ZNF296, ZNF3, ZNF30, ZNF300, ZNF302, ZNF304, ZNF311, ZNF316, ZNF317, ZNF318, ZNF319, ZNF32, ZNF320, ZNF322, ZNF324, ZNF324B, ZNF326, ZNF329, ZNF331, ZNF333, ZNF334, ZNF335, ZNF337, ZNF33A, ZNF33B, ZNF34, ZNF341, ZNF343, ZNF345, ZNF347, ZNF35, ZNF350, ZNF354A, ZNF354B, ZNF354C, ZNF358, ZNF362, ZNF366, ZNF367, ZNF37A, ZNF382, ZNF383, ZNF384, ZNF385A, ZNF385B, ZNF391, ZNF394, ZNF395, ZNF396, ZNF397, ZNF398, ZNF404, ZNF407, ZNF408, ZNF41, ZNF410, ZNF414, ZNF415, ZNF416, ZNF417, ZNF418, ZNF419, ZNF420, ZNF423, ZNF425, ZNF426, ZNF429, ZNF43, ZNF430, ZNF431, ZNF432, ZNF433, ZNF436, ZNF438, ZNF439, ZNF44, ZNF440, ZNF441, ZNF442, ZNF443, ZNF444, ZNF445, ZNF446, ZNF449, ZNF45, ZNF454, ZNF460, ZNF461, ZNF462, ZNF467, ZNF468, ZNF469, ZNF470, ZNF471, ZNF473, ZNF479, ZNF48, ZNF480, ZNF483, ZNF484, ZNF485, ZNF486, ZNF487, ZNF488, ZNF490, ZNF491, ZNF492, ZNF493, ZNF496, ZNF497, ZNF500, ZNF501, ZNF502, ZNF503, ZNF506, ZNF507, ZNF510, ZNF511, ZNF512, ZNF512B, ZNF513, ZNF514, ZNF516, ZNF517, ZNF518A, ZNF518B, ZNF519, ZNF521, ZNF524, ZNF525, ZNF526, ZNF527, ZNF528, ZNF529, ZNF530, ZNF532, ZNF534, ZNF536, ZNF540, ZNF541, ZNF543, ZNF544, ZNF546, ZNF547, ZNF548, ZNF549, ZNF550, ZNF551, ZNF552, ZNF554, ZNF555, ZNF556, ZNF557, ZNF558, ZNF559, ZNF559-ZNF177, ZNF560, ZNF561, ZNF562, ZNF563, ZNF564, ZNF565, ZNF566, ZNF567, ZNF568, ZNF569, ZNF57, ZNF570, ZNF571, ZNF572, ZNF573, ZNF574, ZNF575, ZNF576, ZNF577, ZNF578, ZNF579, ZNF580, ZNF581, ZNF582, ZNF583, ZNF584, ZNF585A, ZNF585B, ZNF586, ZNF587, ZNF587B, ZNF589, ZNF592, ZNF594, ZNF595, ZNF596, ZNF597, ZNF599, ZNF600, ZNF605, ZNF606, ZNF607, ZNF608, ZNF609, ZNF610, ZNF611, ZNF613, ZNF614, ZNF615, ZNF616, ZNF618, ZNF619, ZNF620, ZNF621, ZNF622, ZNF623, ZNF624, ZNF625, ZNF626, ZNF627, ZNF628, ZNF629, ZNF630, ZNF639, ZNF641, ZNF644, ZNF646, ZNF648, ZNF649, ZNF652, ZNF653, ZNF654, ZNF655, ZNF658, ZNF66, ZNF660, ZNF662, ZNF664, ZNF665, ZNF667, ZNF668, ZNF669, ZNF670, ZNF671, ZNF672, ZNF674, ZNF675, ZNF676, ZNF677, ZNF678, ZNF679, ZNF680, ZNF681, ZNF682, ZNF683, ZNF684, ZNF687, ZNF688, ZNF689, ZNF69, ZNF691, ZNF692, ZNF695, ZNF696, ZNF697, ZNF699, ZNF7, ZNF70, ZNF700, ZNF701, ZNF704, ZNF705A, ZNF705B, ZNF705D, ZNF705G, ZNF706, ZNF707, ZNF708, ZNF709, ZNF71, ZNF710, ZNF711, ZNF713, ZNF714, ZNF716, ZNF717, ZNF718, ZNF721, ZNF723, ZNF724, ZNF726, ZNF727, ZNF728, ZNF729, ZNF730, ZNF732, ZNF735, ZNF736, ZNF737, ZNF74, ZNF740, ZNF746, ZNF747, ZNF749, ZNF750, ZNF75A, ZNF75D, ZNF76, ZNF761, ZNF763, ZNF764, ZNF765, ZNF766, ZNF768, ZNF77, ZNF770, ZNF771, ZNF772, ZNF773, ZNF774, ZNF775, ZNF776, ZNF777, ZNF778, ZNF780A, ZNF780B, ZNF782, ZNF783, ZNF784, ZNF785, ZNF786, ZNF787, ZNF789, ZNF79, ZNF790, ZNF791, ZNF792, ZNF793, ZNF799, ZNF8, ZNF80, ZNF800, ZNF805, ZNF808, ZNF81, ZNF813, ZNF814, ZNF816, ZNF821, ZNF823, ZNF827, ZNF829, ZNF83, ZNF831, ZNF835, ZNF836, ZNF837, ZNF84, ZNF841, ZNF844, ZNF845, ZNF846, ZNF85, ZNF850, ZNF852, ZNF853, ZNF860, ZNF865, ZNF875, ZNF878, ZNF879, ZNF880, ZNF883, ZNF888, ZNF891, ZNF90, ZNF91, ZNF92, ZNF93, ZNF98, ZNF99, ZNFX1, ZSCAN1, ZSCAN10, ZSCAN12, ZSCAN16, ZSCAN18, ZSCAN2, ZSCAN20, ZSCAN21, ZSCAN22, ZSCAN23, ZSCAN25, ZSCAN26, ZSCAN29, ZSCAN30, ZSCAN31, ZSCAN32, ZSCAN4, ZSCAN5A, ZSCAN5B, ZSCAN5C, ZSCAN9, ZXDA, ZXDB, ZXDC
